Gene lists read by software from the paper's tables and supplementary files (Rummagene). Names were converted to human gene symbols, whatever the organism studied; row order is not kept.

Genes (22): HACD4 NR3C1 KLHL9 PTPRD ARID2 ATF7IP ETV6 PAX5 AK3 PAN3 SLX4IP FYN BAG1 ARID5B CREBBP IKZF1 MTAP MLLT3 RAG2 BCL2L14 BIRC7 RAG1
Column: v1.xml-Table_2-Unnamed_1

Paper: PMC4194312
